Paper: PMC10036737
Source: Rummagene, which extracts columns of genes from supplementary tables. Genes are given as human symbols even where the study used another organism, and not in the table's order.

Column: main.nxml--Gene
Caption: genes were observed in the jejunum. Of these genes, 14 DEGs participated in WSM (**Table 2**)  The selected differential genes (|log2FoldChange|≥3) related to WSM in the cecum and jejunumDMBT1L1PCK1USH1GSLC5A12FABP6SLC10A2SLC26A3TMIGD1SLC6A20VPREB3CD72KCNJ15SLC28A3STEAP4
Genes (13): CD72, FABP6, KCNJ15, PCK1, SLC10A2, SLC26A3, SLC28A3, SLC5A12, SLC6A20, STEAP4, TMIGD1, USH1G, VPREB3

Column: mmc6.xlsx-jejunum-DEGs_in_the_jejunum_of_chickens_in_high_and_low_DM_groups
Genes (741): ABCA13, ABCB1, ABCC6, ABCG1, ABHD12B, ABHD14A, ABLIM2, ACACB, ACAN, ACAT2, ACSS3, ACTR3, ADAM19, ADAMTS18, ADAMTS4, ADAMTS9, ADAMTSL2, ADGRG2, ADRA1D, ADTRP, AGBL2, AGTPBP1, AICDA, AIFM3, AJAP1, AK5, AK8, ALDH4A1, ALOX5, ALOX5AP, ALPL, AMPD3, AMT, ANAPC11, ANKEF1, ANKRD39, ANKRD9, ANOS1, ANXA1, ANXA11, ANXA8, APEH, APLN, APLNR, AQP1, ARHGAP15, ARHGEF3, ARID5A, ARL5B, ARRDC2, ARTN, ASB12, ASB2, ASCL1, ASTN2, ATF4, ATP5IF1, AUP1, AVPI1, B4GALT7, B9D2, BAG3, BANK1, BATF3, BBOF1, BCHE, BDNF, BEST2, BEST4, BLK, BMPR1B, BOLA3, BORCS6, BPIFB3, BRK1, C10orf67, C16orf96, CA4, CABP2, CABYR, CACNA1D, CALB2, CALHM3, CALHM6, CALR, CAPS2, CARD11, CARMIL3, CCDC146, CCDC28B, CCKAR, CCL1, CCL5, CCR6, CCR8, CD164L2, CD2, CD200R1, CD200R1L, CD244, CD247, CD28, CD4, CD7, CD72, CDCA3, CDH22, CDHR1, CDK18, CDKN2A, CEBPD, CELF2, CELF5, CELSR2, CENPQ, CEP85L, CERS4, CETP, CFAP126, CFAP74, CGREF1, CHADL, CHAT, CHCHD10, CHCHD6, CHDH, CHL1, CHRNB2, CHST14, CIC, CIITA, CLDN22, CLIC6, CLXN, CNMD, CNP, CNTNAP5, COL14A1, COL17A1, COL18A1, COL4A3, COL8A1, COLEC10, COQ10A, CORO2B, COX5A, COX8A, CPLX4, CPNE9, CPO, CRABP2, CREB5, CRELD1, CRH, CRHBP, CRP, CRYBA1, CRYBB3, CSDC2, CSF2RB, CST7, CTSG, CXCL13, CXCR4, CXCR5, CYBRD1, DCP2, DDIT4, DGKD, DGKK, DIRAS1, DISP2, DLGAP2, DLL3, DNAH12, DNAJB13, DNAJC6, DOCK10, DOCK2, DOCK8, DOK6, DPP10, DRAXIN, DRC12, DRC5, DRD3, DRD5, ECE2, ECHDC3, ECI1, EEPD1, EHD4, EIF1, ELAVL4, ELF5, ELFN2, EMID1, EMILIN1, ENPEP, ENTPD1, ERBB4, ERICH3, ESAM, ESX1, ETV1, EVA1B, EVA1C, EVI2A, EXOSC6, EYS, F2RL3, F8A3, FABP6, FAM135B, FAM167A, FAM167B, FAR2, FBF1, FBXW9, FCHSD1, FCN2, FDPS, FDXR, FER1L6, FEZF2, FGF4, FH, FKBP10, FKBP11, FLRT1, FLT3, FN1, FNDC4, FOXD2, FOXE3, FOXO6, FOXS1, FRMD3, FSD1L, FTH1, FTO, FUT6, FZD7, G0S2, GABRA5, GABRB2, GABRR3, GALK1, GALNT3, GALNT9, GATA6, GCDH, GCG, GDF11, GDF9, GGCX, GJA3, GJB1, GLIPR2, GLYATL3, GMIP, GMPPB, GNAT3, GOT2, GPNMB, GPR132, GPR141, GPR15, GPR156, GPR171, GPR18, GPR183, GPR19, GPR27, GPR35, GPR65, GPR68, GPR82, GPRIN2, GPX4, GRAMD1B, GRAP2, GRHPR, GRIA4, GRIK3, GSDME, GTF2A1L, GUCY1A2, GZMA, GZMK, HAAO, HAPLN3, HAUS3, HDC, HGH1, HK3, HLX, HOXA10, HOXA13, HOXA7, HOXA9, HOXC9, HRH4, HS3ST5, HSF4, HSPB9, HTR3A, HVCN1, HYOU1, ID1, ID3, IDH2, IFITM1, IFITM5, IFNW1, IFT56, IGF1, IGFBP5, IL16, IL17F, IL17REL, IL18RAP, IL1B, IL21, IL21R, IL22, IMPDH2, INKA1, INSC, IPCEF1, IQGAP3, IRX6, ISCU, ISYNA1, ITGA1, ITGA4, ITGB8, ITPR1, JAML, JHY, JUND, KBTBD13, KBTBD3, KCNJ15, KCNJ16, KCNK10, KCNK4, KCTD16, KIAA1549, KIF5C, KIF6, KITLG, KL, KLHL33, KLHL35, KLHL6, KLK7, KRT15, KRT5, KRT6A, L3HYPDH, L3MBTL1, LAMB3, LAMP3, LAT2, LBP, LCP2, LEFTY2, LGALS3, LGR5, LHFPL4, LHFPL5, LIMA1, LINGO3, LIPE, LNP1, LOXL3, LOXL4, LPCAT2, LRFN1, LRFN3, LRRC10B, LRRC18, LRRC20, LRRN3, LRTM2, LTA4H, LY75, LYZ, MAFA, MAFF, MANF, MATN1, MCM9, MED11, METRN, MFSD2A, MGAT1, MGAT4A, MGAT5, MINDY4B, MLXIPL, MMRN1, MOGAT1, MOGS, MPP2, MPV17, MRI1, MT3, MTAP, MTFP1, MTHFD2, MVK, MYL10, MYL4, MYO16, MYRIP, NANOS1, NAPRT, NDUFAB1, NEDD9, NES, NEURL1B, NFIC, NFX1, NGF, NIBAN1, NKX1-1, NMBR, NOG, NOL4, NOXO1, NPAS4, NPM2, NPTX1, NPTXR, NQO1, NR2F1, NR4A1, NSG2, NT5C1B, NT5DC2, NTM, NTRK3, NXPE3, NYAP2, NYX, OAZ2, OCSTAMP, OGDHL, OLFML1, OPN4, OPRM1, ORMDL1, OSGIN2, OTOR, P2RX2, P2RX5, P2RX7, P2RY8, P3H2, P3H3, P4HTM, PABPN1, PARVG, PAX5, PCBP4, PCDH15, PCDH19, PCK1, PCK2, PCOLCE, PCSK9, PCYOX1L, PDCD1, PDE6C, PFKL, PFKM, PGAM1, PGAP1, PGR, PHF21B, PI15, PI4K2A, PIERCE1, PIGC, PIK3CB, PINLYP, PISD, PKD2L2, PKIA, PLA2G3, PLD4, PLEKHG7, PLIN1, PLIN5, PLXNA2, PMVK, PNPLA1, POLD4, POLE4, POLR3G, PPIB, PPP1R1C, PRDM5, PRDX4, PRICKLE4, PRKACA, PRKG2, PRLH, PRR14L, PRR33, PRR7, PSTPIP1, PTCRA, PTN, PTPRC, PTPRG, PTPRO, PUSL1, PYCR1, RAB30, RAD9B, RAI14, RAMP2, RASGEF1B, RASGRP1, RASL11A, RASL12, RBBP7, RCCD1, RDH5, REC8, RELT, REN, RETSAT, RFX6, RGS1, RGS13, RGS22, RHBDL3, RHEB, RHOU, RIMBP3C, RLN3, RNF152, RPE65, RRP8, RRS1, S100A16, S100B, S100Z, SAMSN1, SATB2, SCARA3, SCEL, SCIN, SCO2, SCUBE3, SDHAF1, SDR42E2, SEC61A2, SELE, SELENOH, SERPINB5, SFT2D3, SH2D4B, SHC2, SHE, SHISA9, SIRT5, SIVA1, SLC10A2, SLC13A3, SLC1A1, SLC1A6, SLC22A15, SLC22A23, SLC25A1, SLC25A10, SLC25A12, SLC25A48, SLC25A5, SLC26A3, SLC27A6, SLC28A3, SLC2A10, SLC2A14, SLC35D2, SLC35E4, SLC37A4, SLC39A10, SLC39A14, SLC39A8, SLC3A1, SLC4A10, SLC5A11, SLC5A12, SLC5A6, SLC6A14, SLC6A20, SLC7A3, SLC8A2, SLC8B1, SMAGP, SMIM20, SMPD1, SNAP91, SNX20, SOX11, SOX7, SP5, SPAG1, SPAG16, SPATA17, SPATA2L, SPIC, SPNS3, SPR, SPRY3, SPTBN1, SQSTM1, SRA1, SRD5A2, SRPRA, SS18L1, ST18, ST6GALNAC3, STAP1, STAT1, STEAP4, STK17B, STON2, STPG3, SUSD2, SYCN, SYN2, SYN3, SYPL1, SYT6, SYTL2, SYVN1, TAF10, TAF4B, TAFA2, TAGAP, TAGLN3, TARP, TAS2R7, TBX2, TCN2, TCTA, TDRD12, THBD, THEMIS, TM4SF1, TMC5, TMED3, TMEM109, TMEM150A, TMEM154, TMEM156, TMEM164, TMEM170B, TMEM174, TMEM179, TMEM204, TMEM214, TMEM273, TMEM35B, TMEM59L, TMEM98, TMIGD1, TMOD4, TMPRSS12, TNFRSF14, TNFRSF9, TNFSF11, TNIP3, TNK2, TNMD, TNNC2, TNNT3, TNS2, TPPP, TRA, TRAF5, TRARG1, TRH, TRIB1, TRIM67, TRIM9, TRMT10C, TRNP1, TRPT1, TSFM, TSNARE1, TTC16, TTC36, TTC39C, TUBAL3, TVP23A, TWIST1, TYSND1, UBASH3A, UBE2L6, UBE2M, UBTD1, UPF3A, UPP1, UROD, USF3, USP13, USP35, USP36, VEGFC, VEGFD, VPREB3, VPS16, VPS37D, VRTN, VSIG10, VWA5B2, WDFY4, WDR55, WFIKKN1, WFIKKN2, WNT1, WNT5B, WWOX, XCL1, XCR1, YARS1, ZBTB32, ZFAND2A, ZNF366, ZNF507, ZNF831, ZP3, ZPBP, ZPR1
